Paper: PMC11574267
Source: Rummagene, which extracts columns of genes from supplementary tables. Genes are given as human symbols even where the study used another organism, and not in the table's order.

Column: 42003_2024_7193_MOESM4_ESM.xlsx-DGE_all_clusters-gene
Genes (440): ZFP36L1, CENPF, ONECUT2, DSP, GSTM3, SCEL, TEAD1, KLK7, POLR2L, PHGR1, KMT2A, BIRC6, IER2, JUN, MT1E, GNB2, KRT23, TPT1, GCC2, S100A10, SMC6, ZKSCAN1, ANKRD11, CD59, SON, PSIP1, U2SURP, SYNE2, ZNF292, FHL2, ATAD2B, SPP1, ANKRD26, ANXA2, GLG1, ACTB, CCN2, SYTL2, DSG2, CXCL5, TKT, FKBP2, GATAD1, NUPR1, ATP1B1, REG4, LMO7, ITGA2, CYSTM1, ARHGAP5, CRP, S100A14, TPM1, SUPT16H, TUBA1A, RBBP6, KLF6, SPEN, RSF1, TNFSF15, ARFGEF1, CCL20, CLDN2, RASSF7, BICC1, CCDC186, NR2F2, AZGP1, MACF1, PLXNB1, CA2, TFF2, RNF128, NKTR, DDX21, IDI1, AFDN, MT1G, SSR4, APLP2, RABL6, PCNX4, FOS, LGALS4, RAMP1, REG1A, RBP1, BAIAP2L1, REXO2, BOD1L1, PPP1R1B, ACTG1, FLNB, APP, JUNB, ADAM9, PFKFB3, SLC12A2, BDP1, PRSS3, ANKRD36C, TXNDC17, WASF2, UBR2, NDRG1, MUC5B, TNFRSF21, REV3L, ADH1C, CNN3, FGF19, HIF1A, CDKN1A, NCOR1, EDN1, KDM5A, NQO1, EIF3B, MUC5AC, TACC1, MLPH, PGK1, TPR, DMBT1, INSIG1, GOLGA8B, DNMT3A, SERPINA5, ENO2, BNIP3L, CXADR, RPN2, MYL6, UBLCP1, MAP2K2, ATP1A1, NICOL1, SLC2A1, PTPRF, S100P, PON2, CEACAM6, MMP1, TMEM213, RANBP2, IL32, MYH9, F3, MVD, ZNF395, COXFA4L3, FAM162A, ID1, CCN1, EIF4A2, NFIB, TMC5, CHD2, NIPBL, BNIP3, LAMB2, GPX2, AKAP12, TUBB, LMAN1, DCBLD2, UTP3, ZNF791, TSC22D1, DHRS3, AREG, ELF3, MT1F, ERBB3, RAB3B, BTG1, AHI1, MLXIP, GALNT10, TOP2A, MT2A, SDCBP2, PLEC, ARID5B, TMEM245, TXNIP, SOX4, REG3A, TNRC6B, ALDH3A1, TRIM56, MMP7, SERPINB1, P4HA1, IFI27, ARID4B, ST14, RIOK3, AKR7A3, GSTP1, PDIA3, CCND1, CHD4, ZBTB20, ANXA10, GOLGA4, AKAP9, PIGR, DSC2, NPEPPS, PLXNB2, SPINK4, ENO1, ASH1L, AGR2, BEX3, SLTM, EIF3A, MUC6, SMNDC1, DOCK5, PATJ, PRRC2C, TOR4A, PRPF38B, NNMT, NUCB2, RESF1, CCNI, TSPO, KRT17, EFNA1, SREBF2, SERPING1, NOSTRIN, SAFB2, ITGA3, CXCL1, DCDC2, MYL12B, FKBP1A, CLK1, RAC1, LDHA, QSOX1, BPTF, MSMB, RNASET2, WFDC2, KRT7, SF3B2, KRT19, PRRG3, SEC11C, SREBF1, MYL12A, RAB3IP, BAZ1B, APC, MXI1, SBNO1, TPI1, ZMYM2, DMKN, CFTR, GAPDH, HUWE1, ALDH1A3, BACE2, MUCL3, PFKP, ITGB1, B2M, ANGPTL4, EIF1, SLC16A3, PKIB, SERPINA1, TMSB10, INSIG2, ADM, KMT2C, INPP4B, HSPA4L, CXCL8, TUT4, NCAM1, SCD, CTSE, KLK11, ID3, SPTBN1, HSP90AA1, CES2, KTN1, CALM2, MT1X, APCS, SLC6A8, CD9, TCN1, CLU, HMGB1, CCK, VSIG1, TRAM1, ODAM, PPP1R16A, KRT18, HSPB1, PNISR, DHCR24, TSPAN8, DNMT1, DST, IFITM2, SLC38A1, LRRFIP1, DEFB1, TMEM45B, TFF3, CDC42BPA, PUM3, SERPINB6, GOLGB1, DYNLL1, S100A11, IFITM3, AKR1B10, UBE2Z, PLOD2, TNFRSF12A, C12orf75, WSB1, TACSTD2, BHLHE40, CYP3A5, GOLM1, LSS, FAM13A, MTMR2, ASPM, LRG1, ANKIB1, LGALS1, PUM1, TFPI2, ID2, FAT1, ARLN, MGST1, KRT8, PNRC1, MPZL2, ANKRD12, SRRM2, UGT2B15, GPRC5A, RBPJ, ANKRD1, DUOX2, USP7, CD74, MSLN, UPK1B, CTSD, HMGN2, CA12, RBM25, BMPR2, SIRAL2, PDZK1IP1, VCAN, CD151, CEACAM5, ITGA6, DKK1, CEP290, LCN2, PHF3, MAST4, MAP1B, LAMA5, MSMO1, ANXA3, IL18, LYZ, FXYD3, SMC5, SCAF11, AQP5, ANXA1, PTTG1IP, EBP, PCK1, PDLIM1, VEGFA, CD55, EGLN3, TNRC6A, RRBP1, EPHB4, MEGF8, PPBP, NRP1, ANKRD37, CD47, HILPDA, AQP3, THBS1, LAMB3, HSD17B2, LPP, GPI, SLMAP, PBRM1, GDF15, CHD9, TPM4, IGFBP3, IKBKB, CIB1, APOL1, PI3, SHROOM3, TM4SF1, TM4SF4, TFF1, TESC, PPP1R9A, ACSS2, CA9, EHF, JMJD1C, ERO1A, SAT1, WDR45B, TMSB4X, GSTM4, RNF213

Column: 42003_2024_7193_MOESM4_ESM.xlsx-DGE_cluster0vs1-Unnamed_0
Genes (279): SCD, CFTR, NPDC1, CYB5B, KLK10, GLUD1, RNASET2, ARLN, GBP3, TMSB10, HMGN2, REG4, TFF2, IFITM3, S100A16, LYZ, SLC25A1, LRPPRC, MUC3A, TSPAN1, HSP90B1, EDN1, TCIM, TESC, GOLGB1, ONECUT2, MMP28, DMBT1, EGLN3, MLPH, MGST1, IFI27, KLK7, ATXN7L3B, EEF1A1, IRF2BP2, SLC44A1, RNF43, MT1G, NDUFAB1, SPINK4, FXYD3, LDHB, CCN2, ZKSCAN1, KIF5B, KLK11, UGT2B15, TM4SF4, ATP2A2, GOLGA4, CALR, SMIM22, RAMP1, FTL, CD164, PROM2, CNBP, STARD10, PHGR1, NUCB2, SVIP, TFF3, CTNNAL1, PGK1, RAC1, HLA-A, CXADR, COL17A1, ROCK2, KLF5, ARHGAP18, EIF4B, LUC7L3, EPS8L3, SDC1, H3-3B, KRT18, PTGR1, PSAP, CA9, BEX3, MT1F, BIK, NQO1, PNISR, PCK1, HLA-B, ITGB4, AKR7A3, MARCKSL1, TSPAN8, TMEM141, ARL14, CXCL8, GSTM4, AQP3, CAPN2, S100A6, CAPN8, LDHA, CXCL2, CTSD, FAM162A, PON2, TCN1, SLK, VILL, GRN, AZGP1, RPL22L1, BNIP3L, KRT19, BACE2, S100A10, IFITM2, CXCL1, VCAN, FGF19, NKTR, PLS1, TSPO, GNAS, LRP1, SAT1, SFTA2, SLC40A1, SRSF5, VSIG1, ODAM, CEMIP, PRRG3, ALDH2, GPRC5A, MSMB, ASS1, AKR1B10, S100P, ID1, ABHD2, MT1X, SLC16A1, ARGLU1, TM9SF3, MUC5B, CCK, ANXA10, PLEK2, PRSS3, DMKN, ANKRD36C, FBP1, CMBL, TPT1, SERPINA5, POLR2L, CIB1, H2AC6, VIL1, ADD3, TMEM176B, ID3, CTSE, NDRG1, SELENOW, CCN1, CYP3A5, SLC44A4, SPINK1, SLPI, GCC2, TFF1, TUSC3, ALDH3A2, EIF1, ANXA13, AGR3, RGS2, CNN3, XBP1, SLC16A3, CLDN2, MUC6, CHMP2B, JUNB, SYNE2, CYSTM1, TST, HLA-E, SH3BGRL3, TIMP1, CD74, SYT8, MISP, ADH1C, PDIA3, SCP2, KCNE3, PPDPF, SOX4, SLC67A1, AGR2, CST3, FHL2, MTHFD2, N4BP2L2, TMPRSS4, TXNIP, BPTF, SERPINB1, F3, ITGA6, TNFRSF12A, ZFP36L2, CD55, BNIP3, MMP1, GLRX, S100A14, ALDH3A1, GMDS, MT1E, RAB3B, TRAK1, SERPINB6, SELENBP1, DSG2, MUC5AC, REG1A, MYL12A, CES2, ATF4, LGALS4, RPS26, DSP, GATM, CD44, CSDE1, CDH17, C1orf21, ELF3, SDCBP2, IQGAP2, DEFB1, PDIA4, DCDC2, GOLM1, BTG1, MUC1, CORO2A, MSLN, TSC22D1, CMPK1, MT2A, EIF4A2, TGOLN2, CDC42BPB, AHNAK, TMEM45B, CIAO2B, USH1C, ONECUT3, ISG20, C19orf33, CEACAM6, RSL24D1, CAMK2N1, SF3B1, NOSTRIN, LGALS3, CYP4F12, GAMT, ERBB3, MGLL, OCIAD2, DHRS3, TMC5, RBP1, ERO1A

Column: 42003_2024_7193_MOESM4_ESM.xlsx-DGE_cluster2vs3-Unnamed_0
Genes (1018): TCN1, GSTO1, TMED9, TMBIM4, TIMCC, C9orf78, CDA, RPL26, DENR, RRBP1, WDR45B, SH3BP2, KCNK1, MCFD2, DDX27, PPP1CB, NUTF2, PTP4A1, GTF3A, PSMD11, MDH2, SPAG4, KMT2E, AP2M1, PRMT1, ARPC3, SELENOF, NDUFC1, TIMM17A, COX17, NHSL3, SNRPD2, APLP2, PBX1, FAU, TALDO1, ITPA, PTRH2, CAST, COX7B, TSTD1, MRPS21, ARHGAP21, CTSC, RPS21, BHLHE40, FGF19, P4HA1, SRP14, AP1M2, CMC2, SLC6A8, TRAPPC3, EIF2A, AIG1, CALM2, MRPL50, GDA, CYP4F3, FIBP, MRPL36, ATP5MC1, PSMC3, MXI1, RPS6, SLK, M6PR, ANKRD12, NKTR, ITGB1, KLF4, ATP5F1E, MKRN1, CBX3, SLIRP, CCDC174, PPP1R15A, ATP6AP2, ATP5MG, DHX36, TESC, PLOD2, TIMMDC1, ACSS2, PIM3, AP2S1, CCN1, SNU13, HMOX2, SLC25A36, RAC1, CCT7, IRF2BP2, COMMD8, SNRPG, TMC5, ACAT1, PSMD6, CCT3, BID, TSLIG3A, MT-ND4L, ATP5MK, ACAA2, ID3, TBX3, RPL15, CD59, MRPL27, MT-CO3, PFKP, UBE2B, LAPTM4A, MRTO4, PSMA4, SQLE, ELOB, ATP5F1B, ARHGAP5, MRPS15, CAMK2N1, CISD3, RESF1, GPRC5A, PRRG3, PPIC, TRAM1, AGR2, MRPL3, MVD, CHD2, SEPTIN9, ERH, EEF1A1, PDCD6, NRP1, ZNHIT1, RPL37, AKR1C3, GFPT1, RPL7A, RWDD1, UBL3, ACADM, ATP6V1G1, MYL12A, NOP53, HNRNPA2B1, YWHAB, MRPL15, MT-ND2, PDIA3, RPL32, NDFIP1, ERBB3, CAPN8, CD55, ATP6V0B, NIPSNAP2, DSG2, MT1X, PTS, SELENOT, H4C3, TIMM13, HK2, LCN2, UQCRC2, TMSB10, TRAPPC1, COA3, PUF60, LITAF, ATP5PO, WFDC2, MRPL28, GPI, RAB3B, KLK7, PPM1G, ARPC1B, PHPT1, SLC4A4, FXYD2, EBP, ALDH7A1, DUSP23, RTRAF, CXADR, NDUFAF4, CYCS, SERPINB1, LAD1, PDHA1, MRPS26, MRPL34, TEX264, PRSS3, RBP1, HLA-DMB, SEC62, PTPN11, UFM1, ELOC, NSA2, GTPBP4, NHERF1, ANXA10, UBL5, ZNF292, PCBD1, GHITM, ROMO1, IMPDH2, MPHOSPH10, SLC16A3, LGALS3BP, SNRPC, CIB1, UQCRC1, UACA, TPM4, MEAF6, NOP10, PPP2R2A, PLEKHJ1, RBPJ, TMEM9B, NDUFB3, COX5A, SDF2L1, EMC3, SRA1, ATP5MC3, APEH, SNRPF, SEC11C, ENY2, BAIAP2L1, GSTP1, LRG1, DNPH1, AKR7A3, KRT7, MICOS13, NFIC, ARL6IP5, MRPL22, DEFB1, PSMD8, MSMB, MT-ND5, ITM2B, TRIM31, SLC38A2, PNISR, ZKSCAN1, KAT6B, RNASEK, ATP5F1A, PNRC1, ARPC5, EVA1C, CHMP2A, HES1, HSPA8, TFDP2, SSR4, RHBDD2, TMA7, C5orf24, CCT6A, TRMT112, MMP7, SPINK1, DBI, RPS27A, NOSTRIN, UQCC2, SPCS3, GPAA1, SKP1, UQCR10, ARFGEF3, TRMT10C, SNX6, NAXE, BNIP3, AREG, CTSH, DSP, MLEC, TMEM176B, TNFRSF11A, PHLDA2, TM9SF2, ALG3, TNFRSF12A, PYURF, NARS1, CMTM7, NBL1, FTSJ3, RACK1, HMGN3, SLC25A3, NOL7, NOLC1, BCCIP, NIPBL, C1orf21, CFAP298, GABARAPL2, LLGL2, MRPS33, NNMT, PDIA4, MT2A, NDRG2, MRPL52, ABRACL, MRPL43, DHX29, CDC123, DNAJC15, CHCHD2, HLTF, ITGA2, APP, ECHS1, KLF6, CCK, BUD23, CYB5A, PSMD12, CD74, LYRM2, BEX3, LARS1, GINM1, HNRNPH1, LYZ, SERPINA5, XRCC5, SNRPN, SUPT16H, TMEM126B, NEDD8, IVD, EIF5A, ATP1B3, NDUFC2, EIF5AL1, SOX4, ANG, CORO2A, ARL4C, NDUFB2, FDFT1, CHID1, G3BP1, HSP90AB1, TMEM205, FUCA1, SSB, AZGP1, RGS2, MT-ND6, EIF3I, NDUFA11, EGFR, HSBP1, MRPS10, PA2G4, HHEX, NUCKS1, ZC3H15, RPS23, PDK1, IFITM3, TACSTD2, VPS29, COX8A, PRDX5, POMP, MUC6, SDC1, MRPL33, MRPL19, SOD1, CACYBP, MYC, PCK1, GADD45GIP1, MT-ATP8, TXNIP, NOP58, ATXN10, DMAC1, ATP1A1, GNAS, DNM1L, TMEM37, DCBLD2, HSPB1, HIF1A, ARHGAP18, HILPDA, UQCRFS1, TMEM147, MT-ND3, IFITM2, VEGFA, EHF, FBXO9, ALDH2, PSMD14, SLC44A4, NDUFA12, MMP1, SYNE2, RPL13A, ERGIC3, RPLP1, SF3B5, TTC1, BACE2, TSPO, CYP3A5, KRT18, DFFA, LAMP2, CALD1, VIL1, JUND, JPT1, SCD, LGALS3, ETFA, RPS27L, AHSA1, TUSC3, PAPSS1, WDR43, MGST1, PFDN1, POLR2K, KLF5, COMT, CNN3, SUMF1, TENT5A, MICOS10, ETS2, GPATCH4, POLR2G, LMO7, EIF6, MT1E, NDUFA2, TKT, PDZK1IP1, APRT, STMP1, EHBP1, DDX5, TMCO1, ANGPTL4, RPL31, RRAGA, CD320, CNFN, RSL1D1, CEACAM6, TFPI2, ADD3, SDCBP2, PARP1, HSP90AA1, MT-ATP6, CD63, DYNC2I1, PFN1, TXN, MRPL16, CIAO2A, SYT8, NDUFAF3, NUB1, DUT, CYC1, MRPS23, ERP29, CCT2, MRPS34, HDDC2, ATP5IF1, COPS9, RPS12, LAMTOR2, ATP5PF, SERPINA1, SULT1A1, SNRPE, UQCRQ, RAMP1, ID2, LRP1, LSM4, NDUFA3, PUM3, VPS25, TSC22D3, COA4, TM7SF2, OAZ1, OCIAD1, SERBP1, AHNAK, AK4, AMD1, GLB1, MRPL13, MCRIP2, NET1, NDUFB1, SLC2A1, ADK, PAG1, RPL6, NEK6, STRAP, MGST2, REG4, GAMT, CTSL, COXFA4, PSMD2, ANXA7, HSPE1, MRPS25, RASSF6, PSMB6, RPL38, TMX1, TMSB4X, ZMYND8, SDAD1, USP14, LRPAP1, VAMP8, GNL3, MT-CYB, UBE2N, MTCH2, GSTM3, RUVBL1, VKORC1, ISCU, BCL2L1, AKR1B10, HACD3, RPS29, RPS5, ZNF638, NDUFB6, SNRPD1, NUCLEOLIN, DDX21, CISD1, ENSA, FLNB, SLC25A4, PSMB4, SLC25A1, FKBP1A, PPP2CA, PLS1, NDRG1, SURF6, PFKFB3, H2BC5, TPT1, BOLA3, UBE2A, GOLGB1, PLPP2, CFTR, SERF2, NOP56, CNPY2, ZFP36L2, STOML2, UGT8, MXD1, UBB, GATM, ATP6V0E1, TUFM, PSMB7, NDUFS2, TRAPPC4, CLU, FAM13A, PLEK2, EIF4A2, TNFSF15, EEF1E1, RAN, APEX1, STMN1, GTF3C6, PSMD1, MTHFR, IDI1, SPINK4, ARL2, MUC5AC, LAMB3, IRF7, CMBL, SDHB, AURKAIP1, HYPK, MRPL32, PGK1, ALG5, CMTM6, EGR1, MSLN, EID1, FAM3B, CKS2, PSME2, DSC2, ORMDL1, INSIG1, TXNDC17, WSB1, EIF3H, AGR3, NDUFS5, LACTB2, REEP5, C8orf33, SMIM24, SLC25A39, HSPD1, AQP3, COX5B, FKBP3, TIMM8B, LYPLA1, DDX18, FKBP2, SLC35B2, C19orf53, NOP16, STIP1, ADAM9, NUDC, ANKRD36C, CYB5B, ASAH1, NAA10, PTBP3, HMGCR, SERPING1, CALM1, GALE, PON2, TM4SF4, SERPINB6, PARK7, EIF4G1, PEBP1, FOSL2, NAE1, PTPRF, SEC11A, RNASET2, RPL27, ELF3, NFE2L2, C1QBP, ABCF1, FHL2, LPCAT4, EIF1, RPL35, UPK1B, UCHL3, EGLN3, HSD17B10, REG1A, DCTPP1, UGCG, DCXR, CA9, PSME1, EIF4B, RPL22L1, SLC44A1, PSMA7, MRPL24, FILIP1L, DDX24, MRPL57, UQCR11, SPAG9, CLK1, MT-ND1, GSTK1, ADM, RNASEH2C, LSM3, CXCL3, NICOL1, FA2H, ADSS2, RPL3, MRPL21, SEMA4B, SEPTIN10, ERO1A, MRPL51, CTSD, ATP5ME, MSMO1, TMED2, ZNF395, ARPC2, ITGAE, ADGRF1, MT-CO2, SYNGR2, ZMPSTE24, GLUD1, ID1, MAP3K2, RPS26, RNF13, CBR1, CD151, CFL1, DDX1, MRPL42, RCN2, DKC1, ATOX1, COL17A1, RPLP2, TFF2, MRPS35, CSTB, F3, CTNNA1, PPA2, HADHB, PDHB, ATP6V1F, MRPL41, DCDC2, LAMTOR1, COPS6, PDCD5, GTF2A2, MESD, ENO2, CCNI, TCEAL4, CADM1, CD44, SUB1, RPS8, NDUFB9, GLRX, TPD52L1, PSMA1, CD2AP, ERLEC1, NDUFS3, CYBA, DNAJC10, CLDN2, POLR2L, KRT8, MT-CO1, MRPL17, B2M, S100A10, HMGB1, HINT1, MLPH, NDUFA9, EDN1, CEP57, DPP7, WDR83OS, HM13, MRPL38, PFDN2, TFF3, SEC61G, TMBIM1, NDUFS8, TM9SF3, SRP9, ATP5PB, ANKRD37, CLDN4, TM2D2, ATP5MF, MRPS16, PPP4C, NDUFAF2, KHDRBS1, TMPRSS4, KLK11, EIF3J, GTF2H5, APMAP, SMARCA5, TBCB, CDC42EP1, HMGN1, GRPEL1, LSM7, ATP5PD, EFNA1, PSMB3, DNAJB11, KRT23, PFDN4, MARCKS, BRK1, ZBED11, ACTB, CCND1, OAT, ANXA3, RPL23, LGALS4, INSIG2, NDUFA13, MAP9, TMX2, NDUFB7, HSPA9, GOLGA4, RANBP1, HADHA, RPF1, IER3IP1, OGA, TRAK1, CHD4, RIOK3, LDAF1, PCCB, HMGCS1, ALDH1A3, STARD4, EXOSC4, COX20, ANAPC13, CETN2, NME1, FAM107B, JMJD1C, LDHA, SLC67A1, SPCS1, PSMB5, EIF5B, USP53, CD47, MPZL2, PSMB1, AGPAT2, ATP8B1, SRPRB, GSTM4, FXYD3, PHIP, AK1, S100A14, HS3ST1, ATIC, PKIB, RPL21, ADAM28, SLC6A14, MDH1, NDUFS6, CCN2, NDUFAF8, ZFP36L1, RHOBTB3, TSC22D1, COX7C, BCAP31, CALR, MRPS12, NIFK, DCAF13, RPL19, ANXA4, JTB, DMBT1, SDHC, NQO1, CCNL1, AKAP9, COA6, BIK, PTPMT1, PSMC4, PHF3, TFF1, PDCL3, ARLN, SSBP1, CA12, DYNLL1, LYPLA2, DNAJA1, NDUFB10, RPN1, FIS1, ATF4, CYP51A1, C1GALT1C1, TCF25, FAM162A, BNIP3L, PRDX3, MYL12B, PGD, WASF2, TAX1BP3, HSPA4, EDF1, GPX1, NAA38, JUNB, MAGED1, RPN2, CLDN10, MT1F, TCEAL9, LPIN1, EBNA1BP2, RPL27A, MT-ND4, FUCA2, REXO2, CD24, MUC5B, RPS28, PPP1R16A, RPL7L1, ALDH1A1, ITGA6, GAPDH, POLR2E, BBLN, COX14, XRN2, TMEM230, EEF1B2, PPIA, RPS7, CES2, ADI1, UQCC5, DHRS3, VCP, SLC50A1, PSME3, LMAN1, YWHAZ, PATJ, THOC7, TMEM176A, LY6E, SCOC, MUC1, PIGR, GGCT, ATP5MJ, TNFRSF21, DMKN, GGH, RASSF7, HNRNPH2, APCS, NSD3, GPX2, SPP1, MTRES1, RPS2, IFI27, RPL12, RPL37A, AQP5, ABHD17C, PDAP1, MTX2, SSR3, ADH1C, BTG1, NPEPPS, BMP4, ST3GAL1, SLC25A5, RPL4, MKNK2
